Gene lists read by software from the paper's tables and supplementary files (Rummagene). Names were converted to human gene symbols, whatever the organism studied; row order is not kept.

Genes (236): MTHFR ARG2 RASGRP4 TGFBI MRTFA MYOF SCN1B ARHGAP15 PIM1 SIPA1L2 FAM149A NFIA CIITA CWC25 CYRIA MAPKAPK3 CYP27A1 DCK MXD1 TINF2 NICOL1 RGS1 GLUL NCOA7 MEF2C CCDC125 PLXND1 PHYHD1 ANXA11 TMEM119 CLEC4A SPTY2D1 OTUD1 SORT1 ADORA3 CCL22 SALL1 CD300C FAM135A VOPP1 IRS2 SYNGR1 CHST11 MAGED1 PDE4B MAGEH1 CCL4 KCNMA1 ST3GAL6 MLXIPL TLN2 SERPINB9 RASGRP3 TMEM63A CTDSP1 PTPN7 GFOD2 GPR155 NET1 GPR84 SIK1 ALPK1 TIPARP PGCKA1 ADRB2 KLF2 SIRPB1 SH3BGRL SERPINE1 CXCR4 ZC3H12D HLA-DQA1 RGS18 PDGFB PAG1 LDHB CYTIP CD40 SPRY1 PLXDC2 PMVK CSF2RB VPS37B PLTP JAK2 ST8SIA4 SLC2A5 SCCPDH ASPH FGR PRKCH THBD FEM1C GAB3 CYBB CXCL16 OLFML2B MTSS1 TSPAN7 CREM RHOB PLAC8 MAGED2 SYNGR2 CCR1 BEX4 TREM1 CD9 NR4A3 SIGLEC8 MALT1 KLRD1 DYRK4 FPR3 FAS PILRB SELL UNC119 CARD11 CD81 CLEC9A GEM CTSF PRDM1 IQGAP1 FXYD5 STK17B ATP8B4 SLC66A3 TFEC C2 KYNU MS4A6A CDK2AP2 PHACTR1 PDE8A MEFV RELL1 MAP4K1 IFFO1 NFKBIE PLBD1 LRRC8C DST P2RY12 MS4A7 SYTL3 EMB PROS1 ISY1 NAV3 CIB1 FKBP14 PDE3B PDGFC FOSL2 SPINT2 COQ10B CKB RGL3 PLEKHM1 APH1B OLFML3 LYZ CRYBB1 GSN BHLHE41 TNFAIP2 GPR65 FHIT TAL1 METRNL DNAJB4 MNDA BHLHE40 AP2A2 CDH23 SLC66A2 HLA-DMB MRC2 CST3 ST3GAL1 GPR132 SPNS2 IL1RN CD37 XRCC5 GYPC TMEM123 RAB34 HPCAL1 IFITM2 RBMS1 DEPTOR RUNX2 STOM PMAIP1 S100A11 NFIL3 JAM2 AOAH HLA-DRB5 BIN1 DOK3 ABHD3 TNFSF13 DNAJA4 IL10 GPR34 PLA2G7 RIN3 NUP98 ESYT1 ADAMTSL4 TEP1 OSBPL3 ITGA4 KHDRBS3 DSE TLR5 TNF CTSD SCOC SLC1A3 CD93 CD74 ARSB DNASE1L1 NR4A2 SAMHD1 SUSD3 EVI2B HEXB DDAH2 TCEAL1 CYTH1
Column: 13059_2017_1362_MOESM4_ESM.xlsx-Table_SIII-Gene; 13059_2017_1362_MOESM3_ESM.xlsx-Table_SII-Expressed_in_human_TAMs
Caption: genes that strongly loaded PC1 (Fig. 3c, Additional file 2: Figure S3c, Additional file **4**)  PCA loadings for human TAMs. Loadings of the 237 genes used in the PCA of Fig. 3a. (XLSX 22 kb)

Genes (14): NAV3 SLC1A3 SIGLEC8 P2RY12 BIN1 KLF2 SALL1 SPRY1 RHOB CCL4 TAL1 ADRB2 ADORA3 BHLHE41
Column: 13059_2017_1362_MOESM5_ESM.xlsx-Table_SIV-MG_Markers
Caption: (Fig. 3c, Additional file 2: Figure S3c, Additional file 4: Table S3, Additional file **5**)  Markers of macrophage ontogeny. The 66 lineage-specific genes identified in Fig. 3. (XLSX 9 kb)

Genes (52): S100A11 DSE TNFSF13 PDE4B PLBD1 MS4A6A EMB ITGA4 GPR65 SH3BGRL PIM1 CYRIA CREM IL1RN GPR132 SLC66A3 KYNU FPR3 MS4A7 IQGAP1 HLA-DQA1 CD93 SPINT2 PTPN7 HLA-DRB5 FOSL2 IFITM2 FGR METRNL TMEM123 CIB1 DOK3 CIITA PLAC8 MXD1 HLA-DMB IL10 TREM1 THBD ARG2 NFIL3 CYBB CD74 BHLHE40 VOPP1 TGFBI SAMHD1 LYZ FXYD5 SYNGR2 CYTH1 PLTP
Column: 13059_2017_1362_MOESM5_ESM.xlsx-Table_SIV-Mac_Markers
Caption: (Fig. 3c, Additional file 2: Figure S3c, Additional file 4: Table S3, Additional file **5**)  Markers of macrophage ontogeny. The 66 lineage-specific genes identified in Fig. 3. (XLSX 9 kb)

Genes (714): RARA CFB IL10 SLC22A17 HEXB AHR APOC2 ANGPTL7 PKP4 EYA4 PTGER2 IGSF10 ALPK2 PROS1 SEMA4G PILRB NAV2 TM4SF5 LDLR AKR1C1 SYNGR2 DENND2A TMEM123 CD24 RGL3 PMAIP1 ZCCHC14 GPD1 ADORA1 ECM1 SPINT2 BAMBI RAB6B PHACTR1 MEFV CDK18 STAT4 MEF2C CRIP1 ZNF697 SERPINE2 ZCWPW1 TMEM119 MAPKAPK3 GPR34 HTR7 BHLHE41 TNFRSF4 SPTY2D1 ARVCF ARHGAP15 FOXP3 TMC7 SCOC RHOBTB1 TREM1 GP9 DCK TNFAIP2 PLA2G7 TBC1D10C PRDM1 TLN2 METRNL THNSL2 DPEP2 CTSF LRRC3 CCDC106 CSF2RB NPNT B4GALNT1 DAPK1 CD93 NET1 SLC1A3 CHST1 RGMB LAG3 HLA-DQB2 ETV4 PMP22 RAB44 ITGAE PRKAR2B TACSTD2 PCDHB15 CHN2 GPR65 GPR155 KIAA0040 CA2 CRTC3 PLXDC2 MEIS3 C2 PHGDH BMPR1A AJM1 CLEC4E GAB3 IQGAP2 SLCO3A1 SEC14L2 MTTP TSPAN18 KIAA1671 RBMS1 CACNB3 SH3BGRL ZNF770 KHDRBS3 SLC46A1 B3GALT5 LRRC9 SDK1 MALT1 SIRPB1 GSN CYP2J2 GAPT MTSS1 LOX CD300C CLEC9A ATL1 SEZ6L BEND5 GPR132 CTNND2 MAGEH1 CD81 RGS14 IGF2R OAF KLHL13 CD40 DRAM1 SELL XRCC5 FHIP1B MAGED2 MOCOS CDH17 LYPD6 CYTH1 MYO6 CD300LD NRAP LDHB SPNS2 LRRC39 FKBP14 PLAC8 HGF LRIG3 ACAP1 RALGDS MLPH DSE FLT3 AHCYL2 PCDHGA4 FEM1C RAB34 JAK2 RIN3 ACE ADA BCDIN3D NICOL1 PDE4B IFFO1 TYW3 CORO2A FKBP7 TIPARP ST3GAL5 HIC1 MLXIPL TEP1 ADORA3 SNCAIP BTLA BTBD8 KLF2 NUP98 HPR ST3GAL4 RUNX3 DIPK1A FBXO4 IRS2 CLEC6A CXCL1 SERPINB9 IGF2BP3 NDST1 LDLRAD3 MYMK IL2RA PDE8A GSTM5 BEX4 SLC12A2 SMAD3 CHST8 TFEC OTUD7B HIP1 ARMC3 ZFP37 ATP8B4 CHST6 MAGI1 DNASE1L1 AGMO PKP3 HSPB3 CYBB HSD17B1 SRPK3 CD200R1L LSR TSPAN7 MTHFR SRGAP3 SPARC MPZL3 ABCB1 SH3PXD2B CABLES1 PDZK1IP1 WDR86 OPTN KRT80 CD209 NCOA7 ZMYND15 DENND2B CFH PDGFB SCARF2 TSPAN9 TNFSF13 DDX43 GUCY2C TMEM150B OLFM1 ALPK1 NR4A3 SIGLEC8 APOB TREML4 CXCR4 B3GNT8 MID1IP1 PCDHGB4 SNTA1 CKB AK1 HEPACAM2 TOM1L1 CHIC1 NFIL3 LAD1 FHIT CCL17 ST3GAL1 GALNT6 KSR2 ZNF641 STXBP6 ITGB7 ZFP69 CRYBB1 PLEKHH2 SEMA4B ILDR2 PSAT1 RASGRP1 FABP3 CREM TRAF1 KLF12 APOBR SPIC CYP27A1 ASPH THBD BCL11A CXCR3 MYO1G NFIA SALL3 FOSL2 RTN4RL1 ZC3H12D CD34 DDAH2 CCDC69 OSCP1 CLEC4D B4GALT5 SMPDL3A HLA-DMB PDE7B ASAP3 C9orf43 ANXA11 YES1 KMO NFKBIE CCR2 ARSI FAM149A JAG2 FAM167B THRSP GPR15LG DENND1A RELL1 FPR3 C20orf144 PRKCH QPCT PSTPIP1 CDH23 BCL2L11 ARHGAP5 HOPX NAV3 TGFBI SLC2A5 CPNE2 KCNG2 NAPSA PPM1L DMRTB1 NEURL1 MAPK13 MYO18B OTUD1 RXRG CD9 TAL1 C4A TMEM63A RASGRP2 EMB FGR SLC25A20 ZNF580 KLRB1 TNIP3 IL1R2 LIPH SNAP47 APBB2 LSP1 ANTXR2 PLEKHG3 OLFML2B APH1B GSTT2B SV2A PROX1 MAGED1 AFP PLBD1 NANOS1 TCEAL1 SPRY1 CD38 STX1A ZNF275 PLEKHH3 ASPNAT MS4A7 PLEKHG1 ANPEP STAP1 SERPINE1 TUBA4A ST8SIA4 PF4V1 AGBL3 SAMHD1 DOCK5 CTDSP1 CIBAR1 CST3 SIPA1L2 FCRLB SPATS2 KLHL23 SIK1 TINF2 P2RY14 NFE2 DST SLC28A2 RAB38 COL6A3 MAK LRRC8C SVIL FAM107B OLFML3 STK17B CDH1 TLR5 MSRB2 TNFRSF18 CARD11 MOSPD3 MXRA8 DNAJB4 ALDH1B1 ABHD3 BHLHE40 CCDC125 IL1RN GMPR ATP8A2 PLEKHM1 CEMIP2 PPARG GPR141 PHYHD1 SERPINA3 TPM2 ZNF564 MASP1 WHRN TGFA SESTD1 GPR33 MICALL2 CPEB1 SACK1G PLTP ITGA9 CHST11 PMEL KCNK12 NIPAL1 SCN1B CD37 LEFTY1 MYL2 ZSWIM5 ATRNL1 ADRB2 CBLB SYNGR1 NINL ESYT1 PDGFC MS4A6A SLAMF1 GYPC PTPN22 DEPTOR DPP4 CTNNAL1 ACHE ITGA4 NR1H3 DAGLA SCCPDH CDK2AP2 PDYN TRPS1 RAB11FIP1 KLHL38 GARNL3 CNN2 C21orf91 EIF2B2 AFAP1L1 SLC66A2 DPPA3 HPCAL1 CACNB2 KCNAB2 RUNDC3A ETV1 LYPLAL1 DYRK4 FAM135A ADORA2B MYOF MBNL3 DUOXA1 HLA-DQA1 ISY1 IFITM2 PLEKHF1 RGS18 RHOB ZNF366 ABCB4 ARHGEF3 APBB1 PARD3B PLXNA4 LTB4R RGS1 UNC119 EVI2B PTPN7 DENND1B CCDC62 COQ10B FAS OSBPL3 SPON1 NAALAD2 RUNX2 ADAMTS1 STOM PRICKLE1 GRAP PDE3B VDR PLXNC1 SLC52A3 GLUL SORT1 LCA5L SLC7A4 PMVK SPEG SEMA4A ST3GAL6 BIN1 DCBLD2 AP2A2 SLFN12 CCL1 GDF3 PWWP2A PGCKA1 ARSG MRC2 ARHGEF18 MAP4K1 CLEC12A EBF3 CAND2 FUT4 IL2RG CCL22 GPR171 DGAT1 DLG3 CWC25 P2RY12 ZIK1 RASGRP3 TANC2 ANK3 NR4A2 GRAP2 CIITA KITLG ECSCR DOK3 ABCG2 MRTFA KLRD1 IHO1 COX6A2 SALL1 NOSTRIN DCSTAMP TNF CBFA2T3 TMEM44 TLR8 TCIM DRC9 CCDC121 ADORA2A KYNU LYZ CLGN CRYBA4 CFP PLCG1 DNAJA4 MOB3B ELAVL4 PIM1 FGF13 CLDN1 KLRK1 VAV3 PIK3C2B IQGAP1 PKIB TMEM100 SGCE ACP5 JAM2 MYADML2 MMP14 AK8 GPR18 CYRIA HLA-DRB5 SECTM1 TPPP PAG1 IL7R CXXC5 RILPL1 NEK3 ADAMTSL4 KRABD3 DSEL SARM1 THBS1 VPS37B MGST1 GPR84 CYP4F3 NLRC4 BCL7A PCDHGB2 PLXND1 AQP9 ECE1 F2RL2 SLC6A4 LGR4 CD80 AOAH ZNF35 CCL4 CCR1 PTPRM RIC3 PPP1R9A FAM110B CST7 GOLM1 ARG2 GFOD2 MXD1 TRIM2 S100A11 CD74 STON2 CLEC4A TIMD4 FLRT3 ITGB3BP NEURL3 RNF128 FZD7 CIB1 CYTIP SCUBE1 CXCL16 LIX1 ZNF354A LBX2 GPRC5C EMILIN2 SH2D1B CSMD3 TCEA3 PFN2 FXYD5 INPP5J GEM SUSD3 FCHO1 SIGLEC1 LRGUK COL27A1 CTSD TM4SF19 ARSB ABHD6 SPOCK1 RASGRP4 WDR35 FKBP9 SLAMF7 RAPGEF5 DUSP5 RUMY3 CTLA4 LAYN VOPP1 SLC66A3 OCSTAMP CISH FFAR2 PEAR1 TJP1 GPR68 HLCS KCNMA1 ADAMDEC1 GPR35 SYTL3 XK VIPR1 UPK1B MNDA
Column: 13059_2017_1362_MOESM3_ESM.xlsx-Table_SII-Human_homologes
Caption: models [9]. Bowman et al. used both irradiation-based and genetic lineage-tracing systems. They found 8**3**  Markers of ontogeny in murine TAMs, compared to human macrophages. Genes differentially expressed between blood-derived TAMs and microglial TAMs in mouse (column A), their homologues in human (column B), and their intersection with genes expressed by human macrophages/microglia in nonmalignant (column C) and malignant (column D) tissue. (XLSX 34 kb)

Genes (562): ST3GAL5 TRPS1 FKBP7 FLT3 PLXND1 SECTM1 VDR ABCB4 MEF2C ABCB1 IL2RG PRKAR2B HPR SAMHD1 MLXIPL SESTD1 SPATS2 MPZL3 MAGED1 ARSB APBB1 KHDRBS3 CSF2RB MALT1 ABHD6 RUNX2 TREML4 ST3GAL1 TMEM150B GFOD2 SLAMF7 C21orf91 HPCAL1 GRAP2 BIN1 MSRB2 GAB3 NEURL1 ZNF697 P2RY12 CIB1 STOM PGCKA1 TJP1 HGF CD9 MRC2 TNFRSF18 TAL1 SLCO3A1 AGBL3 TLR8 FOSL2 NCOA7 KCNMA1 CDK18 PMP22 BHLHE40 MTSS1 DIPK1A SRGAP3 DPP4 SPARC MMP14 LDHB LTB4R HEXB PDGFC ACP5 ADORA3 MEFV ZFP69 CLEC6A TRIM2 GPR141 RAB44 ANTXR2 SPOCK1 ZNF641 GARNL3 GPD1 CHIC1 PMAIP1 RASGRP3 ZIK1 B4GALT5 ANPEP APH1B SIRPB1 IL7R PTGER2 CTNND2 ARSG CREM SH3PXD2B XRCC5 DEPTOR GPR84 PRKCH FAS IL1RN SIPA1L2 TINF2 CORO2A NFKBIE ADAMDEC1 FAM110B ATL1 GEM VAV3 DNAJB4 CCL22 RAPGEF5 KLF2 PLEKHM1 LYPLAL1 ZNF770 MAGED2 CLEC12A RALGDS ESYT1 NUP98 DYRK4 ZNF354A SLC1A3 LYZ SRPK3 VOPP1 ABCG2 MXRA8 RELL1 PLAC8 CLEC4E CD74 TMEM63A METRNL ADRB2 HLA-DQA1 CTSF DUOXA1 CXCR4 NINL OTUD1 PEAR1 PHGDH JAK2 NDST1 ASPH AQP9 FEM1C RAB6B BCL7A SMPDL3A MGST1 B3GNT8 AHCYL2 DSE TGFA TLR5 SEMA4B SEC14L2 CCDC121 ARVCF DGAT1 ADORA1 HLA-DRB5 MS4A6A CHN2 HLCS PARD3B BMPR1A LSR PLEKHG1 SUSD3 THBD BCL11A CYTIP PILRB CD37 TMEM44 CBFA2T3 DUSP5 CRIP1 SPNS2 NICOL1 SNTA1 RIN3 DSEL SACK1G SLC25A20 DDX43 IRS2 ZNF580 GALNT6 KYNU PLA2G7 MAGEH1 CD24 ARHGAP5 UNC119 CTNNAL1 SPON1 NFE2 CWC25 ITGA4 SIGLEC8 DCBLD2 ADORA2B SMAD3 TYW3 ABHD3 TCEAL1 GSN TGFBI RASGRP1 TPPP ZNF275 AOAH KIAA1671 CD34 CST3 GMPR MAK RASGRP2 ISY1 PLXDC2 PDGFB GPR68 OAF DCSTAMP AFAP1L1 RUNX3 GUCY2C TNF MYO1G PHACTR1 CCR1 LDLRAD3 PWWP2A TMEM123 DNASE1L1 CXCL1 CD81 CD300C CD93 TACSTD2 NAV2 OSBPL3 TPM2 RHOBTB1 TANC2 TIPARP FHIT FGR QPCT SCN1B MLPH MYO6 KMO CLEC4D PRDM1 CYP27A1 RUMY3 TNFSF13 ARG2 ZNF366 SYTL3 ALPK2 CACNB3 CIITA PAG1 MAP4K1 MOB3B CYRIA LAYN FABP3 KRABD3 VPS37B APBB2 SPINT2 OPTN FKBP9 OTUD7B KLF12 STON2 LRRC8C MS4A7 PFN2 ARHGEF18 RAB11FIP1 SCOC SEZ6L RGS1 AKR1C1 P2RY14 HIC1 PROS1 SLC66A3 PHYHD1 RUNDC3A CCL17 RHOB PKP4 RGL3 AJM1 SH3BGRL CBLB PKIB JAG2 COL6A3 CXXC5 PLEKHF1 AK1 TREM1 ITGAE STK17B ECE1 GOLM1 CRTC3 ARHGAP15 COQ10B TM4SF19 COL27A1 ADA GLUL SARM1 IGF2R RGS18 TSPAN9 MICALL2 ZCCHC14 CFH RTN4RL1 CABLES1 TMC7 GAPT MYOF CTSD ELAVL4 EVI2B CDK2AP2 EMB SNAP47 SLC22A17 SLFN12 PLCG1 DAPK1 LGR4 MXD1 ANK3 DAGLA ATP8B4 FCHO1 DNAJA4 ADAMTS1 SLC66A2 PSTPIP1 ITGA9 PTPN7 FKBP14 CCR2 SLC2A5 OLFML3 NAV3 IL2RA CRYBB1 LSP1 CTDSP1 CCDC106 PDE8A SCCPDH STAT4 ZNF35 CFP LRRC39 RAB34 TLN2 FFAR2 RBMS1 FUT4 THBS1 GRAP NEK3 CLDN1 RAB38 NAALAD2 JAM2 CXCL16 MOCOS C2 SELL PDE3B DPEP2 GPR18 IQGAP1 IL1R2 MTHFR RASGRP4 HTR7 TBC1D10C S100A11 FAM135A SEMA4G NFIA ZCWPW1 NAPSA TNFAIP2 RGS14 ACE DRC9 SYNGR1 TSPAN7 OLFM1 IFITM2 CLEC9A OSCP1 LRRC3 KITLG IFFO1 BHLHE41 ALPK1 GPR35 ANXA11 DENND2B PTPN22 CCDC69 NLRC4 PIM1 AP2A2 TUBA4A TRAF1 CCL4 GPR34 BCDIN3D ZMYND15 DRAM1 OLFML2B CLEC4A CPNE2 IGSF10 SORT1 APOBR KIAA0040 IGF2BP3 CCDC125 PLTP DCK MAPK13 IQGAP2 SIK1 ALDH1B1 DDAH2 SDK1 SPRY1 SLC12A2 PLEKHG3 ZC3H12D CEMIP2 CD80 SIGLEC1 CST7 SERPINE1 LDLR PLBD1 PMVK PDE4B DST FBXO4 SPTY2D1 ARHGEF3 THNSL2 EIF2B2 SVIL OCSTAMP SALL1 YES1 SEMA4A NR4A3 RGMB DENND1A WDR35 CARD11 NR1H3 PSAT1 DOCK5 GPR132 PPARG RILPL1 GYPC FZD7 EMILIN2 TFEC NET1 TEP1 MRTFA ITGB7 CKB TMEM119 DENND1B RIC3 CYTH1 FCRLB TNFRSF4 PROX1 AHR PLEKHH3 CAND2 FAM107B ST3GAL4 MBNL3 NR4A2 HSD17B1 RARA CD38 BAMBI PTPRM ADAMTSL4 FAM149A ECM1 HLA-DMB BCL2L11 SLAMF1 MAPKAPK3 PIK3C2B CFB FXYD5 SYNGR2 BEX4 GPR155 PPM1L CYBB CNN2 ST3GAL6 ST8SIA4 SERPINB9 FPR3 CA2 GPRC5C KCNAB2 CISH CHST11 SLC46A1 NFIL3 ACAP1 STX1A MOSPD3 MAGI1 HIP1 GPR65 IL10 ASPNAT HOPX CDH23 VIPR1 CD40 DOK3 CACNB2 FHIP1B MID1IP1 ITGB3BP PLXNC1 ZNF564
Column: 13059_2017_1362_MOESM3_ESM.xlsx-Table_SII-Expressed_in_human_macrophages_microglia_from_nonmalignant_tissue

Paper: PMC5738907
